Paper: PMC10955266
Gene lists read by software from the paper's tables and supplementary files (Rummagene). Names were converted to human gene symbols, whatever the organism studied; row order is not kept.

Column: main.nxml-Table_1-Gene
Genes (6): TLR4, LY96, IFNGR1, CASP1, GAPDH, CD4
